Gene lists read by software from the paper's tables and supplementary files (Rummagene). Names were converted to human gene symbols, whatever the organism studied; row order is not kept.

Genes (11): BARD1, BRCA1, BRCA2, NBN, NR3C2, PALB2, PTEN, RAD50, RAD51C, RAD51D, XRCC2
Column: bioengineering-11-00830.nxml-Table_1-Gene

Paper: PMC11351222
